Paper: PMC8546951
Source: Rummagene, which extracts columns of genes from supplementary tables. Genes are given as human symbols even where the study used another organism, and not in the table's order.

Column: 12967_2021_Article_3088.nxml--Gene
Caption: cancer-related genes to be considered biomarkers of young CRC patients, we extracted only oncogenes [**3**]  Downregulated oncogenes and tumor suppressor genes in young CRCZIC2PPP1R1BNDRG2FEZF1NFIBZNF292PHLDA2CEACAM6CEACAM1
Genes (9): ZNF292, PHLDA2, FEZF1, CEACAM6, CEACAM1, NFIB, ZIC2, PPP1R1B, NDRG2
